Paper: PMC13785510
Source: Rummagene, which extracts columns of genes from supplementary tables. Genes are given as human symbols even where the study used another organism, and not in the table's order.

Column: v1.xml-Table_4-Gene_name
Genes (28): AKR7A2, HSP90AA1, MDH2, FABP2, ACTG1, GSS, IDH3A, HADH, ALDH9A1, SH3BGRL, GPD2, APOA1, SCIN, FH, TUFM, VDAC2, VIL1, AARS1, ALDOC, TF, ACTB, GK2, ECHS1, MVP, TPI1, CKB, CYB5A, VCL

Column: v1.xml-Table_5-Gene_name
Genes (25): KRT18, CLIC4, ACTN4, RPLP0, RPS3, TPM1, RPL12, TXNDC5, GAPDH, TPI1, EEF1A1, CALR, UGDH, LMNA, GANAB, SEC13, PDIA3, LDHB, EEF2, TAGLN2, GSN, DES, ALDOC, MYL12B, LCP1
